Paper: PMC12721125 (part 142 of 164)
Source: Rummagene, which extracts columns of genes from supplementary tables. Genes are given as human symbols even where the study used another organism, and not in the table's order.

Column: peerj-13-20467-s006.xlsx-c5_go_v2023_2_Hs_symbols-Unnamed_923
Genes (150): PTAFR, UCN3, PRKX, TDO2, OR4X2, SF1, ZNF366, PIWIL2, OR2H1, PPP1R15B, OAZ2, OR5K1, NES, PPP2CA, XIAP, SOCS3, TDRD12, MAGI2, VEZF1, PABIR1, PDE3B, PRKAA1, STX7, SLC2A14, TLR2, OLFM1, ZAP70, STXBP4, RNF26, SIRT1, MCTP2, SYT10, TSSK4, MRNIP, SIX1, MT-CO3, SLF2, RAPGEF3, MINK1, SLC25A5, SLC6A17, SOX15, PSMD14, VCL, MGME1, TRIM51, SLC12A9, NAGLU, NAGPA, LGALS8, PIGQ, LIMS2, NEK2, MAPK3, OSR1, RPP40, RACGAP1, TP73, PICK1, SLC1A2, LYN, TBL1X, PAX2, PML, SYBU, ZFP37, WAS, SEMA3A, SEMA6A, TIRAP, PWP1, MTRR, PIWIL1, ZMPSTE24, IL4I1, SLC8A3, RHBDD1, VGLL4, N4BP2L2, VIPAS39, PCSK9, PPP1CC, PRKDC, ZNF280C, MYCL, SRCIN1, NDUFAB1, SYNCRIP, SFTPA2, NAV1, SV2A, SNX6, MECP2, SETX, ZDHHC12, PNOC, UBE2A, PIP5KL1, PKP4, TENT4A, MID2, PTK7, MYO10, TNNT2, TCOF1, POU2AF1, RASGEF1C, TBX20, PIKFYVE, SPHK2, UCP2, RAPGEF2, WASHC2C, MBD3, MICU2, RPL27, TUBGCP4, NLRC4, NPTN, PLAA, SFPQ, USP14, PLCH2, SLMAP, ZNF440, RYR3, XBP1, TDRD7, PLAAT4, RACK1, PPHLN1, WASF1, VSIR, MCM6, LIG4, TNFAIP1, RGCC, OPTN, TMOD4, UNC93B1, UMOD, TNF, PTPN6, S100A1, KIF20A, SNAI1, NAA16, MICB, SLIT2, IFT54

Column: peerj-13-20467-s006.xlsx-c5_go_v2023_2_Hs_symbols-Unnamed_924
Genes (150): TNFAIP3, OR2H2, SEZ6, NEK6, ZNF207, PLCG2, MED1, RASGRF1, PTCD3, MBD5, MYO1G, OSM, STXBP1, SV2B, MCM7, PPP2R5A, RAD23A, TNFAIP1, ZDHHC14, OLFM3, PLAG1, ZNF451, MT-CYB, ZFP41, UNC5D, SLC2A2, HACL2, SFTPB, TENT4A, SEMA3B, SH2B3, SNAI2, USP17L24, SOX17, TNFRSF1B, TRAK1, PKD1, SLC13A1, SYNC, SYT5, SUCNR1, SLN, TECR, LIPA, WBP2, LLPH, OR5K2, PIWIL2, SLITRK1, TEAD2, UFL1, NAV3, OTP, ZNF703, SLC18A2, TNFRSF1A, VDR, TRIM51G, VPS13B, MYD88, PPP1R16B, NANOG, UBE2B, S100A10, NAIP, PMPCA, SLC1A3, RAPGEF4, S100A7, MGMT, MAPK8, SIRT2, OAZ3, NR1D1, MICU3, RPS3, WDR41, PIWIL3, ZNF639, TACO1, PTPRC, ZBP1, SEMA6B, PIN1, NAPEPLD, PIGS, MST1, POTEE, PDE4B, PACSIN3, RPL27A, OR51A2, XK, VHL, SRPX2, SLC8B1, MCU, MICOS10-NBL1, TBX1, LGALS9, TSSK6, SOCS4, CRIPTO, PRL, XPNPEP1, TNIK, KIF20B, RHOD, NAA20, USP14, NEU4, RNF31, PYCARD, RHBDD1, PBXIP1, PLA2G3, PRMT2, ZNF280D, UCP2, PSMD2, TMSB10, TNNT3, TLR2, SOCS1, TENT4B, RAPGEF3, PRKAA2, SLC6A4, RALA, POU2AF2, TPT1, LYPD1, PTPN11, SLC25A6, NLRP1, PCYT1A, PLN, XRCC5, SRD5A3, TDRD5, SFMBT1, MKI67, NDUFAF1, SLFN11, TUBGCP5, MIER1, PPID, WASF2, MUL1, WBP1L

Column: peerj-13-20467-s006.xlsx-c5_go_v2023_2_Hs_symbols-Unnamed_925
Genes (151): RRP7A, TENT4B, NCK1, TREM2, OLFM2, VEGFA, MST1R, MYEF2, PIP5K1A, TUBGCP6, SLC2A3, OR2I1, SEMA6C, XRCC2, SIX1, STXBP2, TENT5A, NBL1, RHOXF1, USP15, SAMM50, PLP1, TECTA, LMBR1L, PAK2, SOCS3, PLD1, IMPA1, MIF, SLC1A1, VAV1, PTPRG, SV2C, MAFA, NAPG, MEF2C, NAA25, MDFI, PRMT5, SMARCA2, SF3A2, ZFP42, OR5K3, SLC2A4, SFTPC, VIM, XRCC6, MBD6, PSMD3, ZDHHC15, YJEFN3, TDRD6, PIWIL3, ZNF281, PPP1R1B, PPP2R5D, NR2C2, RPL28, CRIPTO3, TLR3, RASGRF2, SH2D1A, KIF21A, TNFRSF21, OTX1, MYOC, ZBTB1, PIGT, LGR4, TTC12, WASL, NEURL1, PKD2, SOCS5, TNP1, PIWIL4, MCM8, PDE4D, S1PR1, TRAK2, SLC9A1, SYNE1, RAD23B, TARBP2, WDR19, SMDT1, TGFB1, RAMP2, PLA2G6, SURF4, PROK1, PTPN14, MDFIC, RHOT1, TMSB15A, ZNF268, UBE2C, PCYT1B, NDUFAF2, MT-ND1, TNFSF13, MKKS, NEK7, ROMO1, PMPCB, TRIM52, SEMA3C, VPS54, PYDC1, PCID2, WDR35, OSMR, CNOT12, OR51A4, MGST1, NLRP2B, ZNF830, UGT1A3, TNK2, SYT6, POTEF, SNAI3, LMNA, PRKACA, PIP5K1C, PPP1R35, SOX18, ZNF764, NAP1L1, PLCB1, ST3GAL1, WNT11, OLIG1, SLC13A2, STAP1, VPS4B, SLC6A9, RAPGEF5, MAPKAPK2, MAP1B, SFMBT2, UFM1, PTK2B, POU2AF3, SLITRK2, RAPGEF6, MUS81, TNXB, PPM1A, ZNF469, SLC24A1

Column: peerj-13-20467-s006.xlsx-c5_go_v2023_2_Hs_symbols-Unnamed_926
Genes (151): NCF1, OTOP1, PTPRM, SFN, PJA2, PDE8B, TOLLIP, PCYT2, NDUFAF3, SIX2, RBBP6, LMX1A, TXNDC9, SLC9A2, MVB12A, SLC24A4, SLC30A9, PLCG1, VIP, PROX1, ZNF283, PPP1R2, SOCS6, VSTM4, MEGF8, SUSD4, WNT5A, SH2D1B, QARS1, MAP2K1, SFTPD, RHOXF2, SLC2A4, OR5K4, RASGRP1, MALT1, TNRC6A, PLD2, OLIG2, SLC1A2, PUM1, POU2F1, SVIP, PRDM12, PIP5K1C, USP17L2, LMNA, TARDBP, MLN, PPM1F, PPP2R5B, MDM2, SOX2, SLC13A3, TFAP2A, TDRD7, POTEI, TNR, STAT2, RAPGEF6, YJEFN3, TMSB15B, PROK2, VHL, TOGARAM1, RPL13A, TEK, SNAPC1, TRIM54, WDR54, THEM5, KIF21B, VCAM1, ZDHHC18, MINAR2, PIWIL4, TNFSF4, TRAPPC14, SV2A, TRIB1, TP53, NCK2, RANGRF, OR51A7, UHMK1, PKDCC, MINK1, NEUROD1, WASHC5, SNAP25, TAF1, RARA, PTPRB, SMARCA4, SALL1, PSMD4, RPL29, SAR1A, YAP1, UBE2D1, MDFIC, NBEA, NME1, MYLIP, MCMBP, OR2J1, TENT5B, USP19, MYOT, PRKAR1A, TTC21A, NES, ST3GAL2, RHOT2, OTX2, ZFP57, NR2E1, MT3, SLC9A3, SOCS5, IMPA2, WNK1, UMOD, NAA30, SEMA3D, PANO1, MAPKAPK3, OOEP, PKD1, PLP2, MICA, NAP1L2, ZP3, SYNE2, WDR35, ZNF324, YWHAH, MBTD1, SFRP1, LIAS, SEMA6D, PIGU, MKNK1, PLAG1, ZNF487, ZBTB7B, MT-ND2, PCNA, TLR4, POLA2, SLITRK3

Column: peerj-13-20467-s006.xlsx-c5_go_v2023_2_Hs_symbols-Unnamed_927
Genes (151): SV2B, WNT3A, YBX3, STK11, PKDREJ, LOX, TOP2B, NDUFAF4, PRPF19, WARS1, RPL3, PUM2, PML, ST3GAL3, ZPR1, TDRD9, PTPRO, SVOP, UMOD, WRAP53, MYPN, PTPRM, MIOS, MAN1A1, MEIS2, RHOXF2B, SNCA, TNRC6B, PDE3A, KIF22, TOM1, OR51B2, OR2J2, NME2, PRKCA, NR5A1, SALL4, NBN, PLD6, VIL1, ZFP62, SIX3, USP18, UBE2D2, NCKAP1, YTHDF2, SEMA3E, MMP14, POU2F2, PROM1, TET1, SLC25A23, NCK1, OLIG3, RIF1, PDPK1, SVEP1, SYNJ1, SLC9A5, NAA35, PLD4, TAF11, OPRM1, TENT5C, MICU1, SHARPIN, POTEJ, SLC35F6, ZDHHC19, WNT5A, VIPR2, UMPS, TARS1, PLEKHA7, SGK1, OVOL3, SLITRK4, POLDIP3, ZNF284, TRIB2, PPP3CA, LILRA1, SMARCA5, PPP1R13L, ZNF655, VCL, MCMDC2, NEXN, OTUB1, PKM, NAPEPLD, UBB, MYD88, TRIM32, TGFBI, PKP4, SOX7, ZC3H12A, TMSB15C, WDR33, PDCD10, ZNF491, RAP2A, MAP2K2, NEUROD2, MCM3AP, MDK, MKNK2, THBS1, RRP8, RBCK1, MAPKBP1, MECP2, MT-ND3, PPP1R2B, RASGRP2, PIP5KL1, PRELID1, SLC9A3, SFRP2, MTCP1, TENM3, PKIA, PIGV, LMX1B, SLC13A4, TRIM55, SAR1B, OR5L1, SLC1A3, SNAPC3, SLC2A5, SOCS6, TLR6, MYO16, SFPQ, RARB, WDR83OS, IFT56, PSMD6, RAPGEFL1, TNKS, IMPDH1, SOCS7, THTPA, SEMA7A, USP25, RAB38, PAPPA, RPL30, TPH1

Column: peerj-13-20467-s006.xlsx-c5_go_v2023_2_Hs_symbols-Unnamed_928
Genes (148): STK38, TAF11L10, SFRP2, TOM1L1, UBE2B, PKMYT1, TLR7, MAP2K3, PIGW, MAN1A2, TARS2, POU2F3, ZNF830, SMARCB1, MCM8, ZNF512B, PUM3, MEF2A, RPL39, SIX4, SYNM, PRPF40A, NBL1, PRKCB, XAF1, TH, IMPDH2, SEMA3F, OPTN, RBX1, PKN1, MYO6, YME1L1, MEN1, PROX1, LPAR1, RARG, MECP2, MLH1, SORL1, SLITRK5, SCAP, TF, SNTA1, MT-ND4, POM121, PLEK, NRARP, RABGEF1, SLC25A27, UNC13A, SARS1, RARA, RSF1, ZNF286A, PAPPA2, VLDLR, WNT5A, OR2J3, SLC39A12, ST3GAL4, UNC13B, SGK1, TNRC6C, PLS1, NCKAP1L, TFAP2A, PDCD2, TP53INP1, TTLL1, PTPRR, PSMD7, NAA38, ZFP69, SYCN, NCALD, WARS2, PDE3B, PADI2, PMPCB, TRIM36, SNAPC4, MCPH1, RPL30, TPH2, PXDN, TRIM56, ZCCHC3, ZDHHC15, SLC2A6, RIF1, TOX, NCAM1, RMDN3, MYLIP, ZDHHC2, MARCHF2, WDR48, TIGAR, RAPGEF2, MTOR, OR5L2, USP26, PDX1, TENT5D, MOG, LILRA2, TRIB3, SLC9A4, SOX8, PRAME, CNOT12, WNK1, PLEKHG6, TMSB4X, TDRKH, NFKBIZ, SGPL1, PRICKLE1, PKP3, SOD1, VSIG4, UBE2D3, RASGRP3, OTUB2, SLC22A12, WRN, MID1, LOXL2, SFRP1, PPP1R2C, NEUROD4, THOP1, PKIB, OR51B4, PLAA, KIF23, SYBU, SLC9A6, SLC13A5, OMG, SHPK, SWAP70, USP20, NDUFAF5, VEGFA, NCK2, YY1

Column: peerj-13-20467-s006.xlsx-c5_go_v2023_2_Hs_symbols-Unnamed_929
Genes (144): TJP2, OR51B5, SLC9A7, NRDC, VPS33A, ZDHHC20, PKIG, PLK1, INPP4A, NEUROD6, TLR9, MCM9, SLITRK6, PKN2, WRAP53, SLC9A5, RASIP1, MAP2K5, NICN1, PRAMEF1, PLXNA1, ZAP70, RTF1, TARS3, ZNRD2, SFRP2, LRIF1, LILRA4, POU4F1, PTPRS, SH3GL2, SCLT1, RAC1, ZNF529, KIF24, SLC2A7, PSEN1, MARCO, NAALADL1, OR51E2, TNKS2, NAA50, SOX9, TFAP2B, QKI, VSIR, TMSB4Y, NCKAP5, TRIM58, SLC15A1, VEZT, UBE2D4, NCKAP1L, PEA15, NCAM2, STK4, SLC24A4, SMARCC1, NDUFAF6, PRKCD, WDR77, MPP1, SGSM1, PURA, SEMA3G, OR5M1, ZDHHC6, TPI1, ST3GAL5, PSMD8, PIGX, WASF2, SNCA, PDE8B, MIEF1, TAF11L11, SYK, POU3F1, TFEB, RC3H1, RAPGEF6, UNC13B, XCL1, TP53INP2, SLC26A5, TDRP, SYNPO, ZFP69B, TIA1, NCAM1, SPHK2, ONECUT2, MEF2C, PARK7, TUBA8, PLAT, NBR1, PLA2G10, MYO7A, TRIM54, TOM1L2, PLA2G15, XKR4, PSMA8, RASGEF1A, MAN1B1, SYN1, RIGI, RPS19, SLC4A2, SIX5, USP28, MED12, TP53, RPL31, RASGRP4, SIGIRR, UQCC2, LRP2, MCRS1, TRIM11, USP27X, OR2K2, MUSK, SOS1, PRKAA1, MT-ND4L, PDCD4, THRB, SASH1, MLH3, YWHAZ, NME5, ZDHHC12, OTUD4, SYPL2, SGPP1, METTL21C, PLEKHA3, PNPT1, UBXN2B, TOB1, RNASET2, XBP1

Column: peerj-13-20467-s006.xlsx-c5_go_v2023_2_Hs_symbols-Unnamed_930
Genes (147): RPL32, TGFB1I1, MERTK, UBE2E1, RC3H2, SMARCC2, OR5M10, RACK1, TRIM63, POU3F3, TIMM10, NEUROG1, ZDHHC18, VPS54, SGPP2, STOX1, USP29, SLC9A1, TPCN1, SLC9A8, TPST1, OPCML, TK1, PUS7, POU3F2, SLN, RAPSN, RIMS1, PTCH1, MEF2C, RUNX1, NCAN, ZDHHC21, SYNPO2, RBBP6, SOHLH2, INPP4B, NAT10, PSMC3IP, USP17L2, RAMP1, ORAI1, NCKAP5L, PRAMEF10, NCR1, TUBB8, MCTS1, MYO9A, SLC27A1, PARP1, XKR5, TP73, TNP1, PKMYT1, ZNF287, ZPR1, MIF, NDUFAF7, WNK1, PLEKHF1, PRKAA2, SHANK1, SLC15A2, PLK2, TERB1, UNC13C, TNF, MGARP, OR51B6, ZFYVE27, TAF11L12, SAT1, TMED4, UCHL1, PRKCE, TPGS1, ST3GAL6, SEMA4A, PLCB1, LILRA5, XCL1, SOS2, MVK, PIGY, PLA2G4E, RCAN1, MT-ND5, SLC2A8, SIGLEC10, NMNAT1, TRIM46, SPHK1, ZFP82, PARL, SRI, ZNF536, POM121C, TASL, SGSM2, LRP5, MARK4, WEE2, RASGEF1B, WRN, RPS6KA3, SLC9A6, VTCN1, USP33, OTULIN, MR1, TCF25, PLXNA2, KIF25, PPP1R7, TMED10, VMP1, SP3, MCMBP, SCN10A, XCL2, PDGFA, ZC3H12A, LRPPRC, TGFA, PLA2G1B, MLKL, NRP1, OR2L13, SYN2, PEBP1, TACR1, PPEF2, SKAP1, PSMD9, SGF29, PLA2G3, ZBTB1, PYCARD, NIN, MAN1C1, SLC25A33, MAP3K3, NAF1, PDCD5, TP53, RNF123, TRIM59

Column: peerj-13-20467-s006.xlsx-c5_go_v2023_2_Hs_symbols-Unnamed_931
Genes (146): ZC3HC1, PLEKHF2, TRIOBP, PRKAG1, ZNF296, MDC1, PRAMEF11, NEUROG2, MYOC, SHC1, PSMD13, PPP1R8, POU3F3, TAF11L13, PLK3, TAFA3, XKR6, NCR3, RUNX3, OS9, MASP1, SLF1, LRWD1, TCOF1, UBE2E2, RPL34, MMAB, SHANK3, TPCN2, SP8, SLC2A9, RBBP9, VSIG1, STAC, TRIM6, POU4F2, OR51D1, TBXAS1, RAD17, SCN11A, SOX1, TMED2, PLXNA3, NRXN1, PDGFB, RASGEF1C, XDH, TNFSF18, ZMPSTE24, UNC13D, WARS1, NCKAP1L, ZNF550, SAV1, TOM1L1, RIOK3, SPHK2, MRAP, SEMA4B, TPP1, TPM1, RAMP2, NDUFAF8, RNF13, PLCB3, RCAN2, PLA2G4B, SLC9A7, SYNPO2L, MIA3, SYN3, MERTK, WNK4, TK2, SKI, OXR1, NCCRP1, LRP6, NCK1, PDCD6, VNN1, ZFP90, RCHY1, SLX1A, NCS1, USP36, KIF26A, PARP1, PEG10, WWTR1, TERB2, MDM2, TMEM101, SHH, SLC29A1, MVP, METTL21C, TGFB1, NNT, SIGLEC16, PYM1, NINL, MAOB, PYDC1, TUT4, OR5M11, MINK1, USP38, LILRB1, ZBTB16, MT-ND6, SGSM3, TIMM13, OR2L2, STRADA, PSME1, PIGZ, XCL2, WFDC2, NCKIPSD, ZDHHC22, SOX11, POM121L2, PKN1, ZW10, OPHN1, SLC26A3, ZDHHC5, TPST2, NAGA, THRA, PTF1A, INPP5A, SMARCD1, MAP3K7, SLC9A9, ST6GAL1, TPPP, PARPBP, ULK4, PPFIA1, SLC15A3, PRKCI, RASGRP2, PLA2G6, RPS6KB1

Column: peerj-13-20467-s006.xlsx-c5_go_v2023_2_Hs_symbols-Unnamed_932
Genes (146): STRADB, NCOR1, SLC26A6, SLC11A1, SHH, PSME2, RCAN3, SAXO6, XPA, ZFP92, OR10A4, SPNS2, TMEM106A, NME7, NCR3LG1, RBM15, ZMYM3, ZDHHC23, TKFC, TCF7L2, TAF11L14, MAP4K4, PLA2G7, PPARD, NOC2L, TIMM8B, PAX2, PPP1R9B, MFF, SLC30A1, USP33, LYL1, KIF26B, OR2L3, XKR7, WNT1, VPS33B, TNF, PLEKHJ1, SHISA2, SYNDIG1, SLF2, PLK4, TRIM62, SMARCD2, UBE2E3, TBCA, XRCC1, NCK2, WDR13, MESD, ST6GALNAC1, PIK3C2A, MAP1B, ZNFX1, OR5M3, PPFIA2, RDH12, PLA2G4C, TPP1, OR51E1, TGFB1I1, STAC2, MASP2, PRKCQ, USP44, MYADM, ZWILCH, NAGK, RNF144B, TECR, RUVBL1, PAWR, RCN3, PDGFRA, NCF1, WIPF3, PLCG1, MOCS3, SIN3A, INPP5B, USP7, RSAD2, MYOT, NCOA1, RIPK1, SEMA4C, RPL35, MITF, LILRB2, MRAP2, SP9, PLXNA4, PYDC2, MIOS, OSBP, RAP1A, TREX1, PKN2, TUT7, NCSTN, ZNF30, PRAMEF12, NDUFB1, PRKAG2, WASF1, SLC9A8, TPR, NEUROG3, SLX1B, TRPC5, MECP2, PAFAH1B1, QKI, POU3F4, XCR1, TRIM60, SLC2A1, ZFAND6, RASGRF1, MT3, TGFB2, TONSL, SLC15A4, ZBTB24, THRAP3, TOGARAM1, SOX12, RAD50, LRP8, ZNF554, TAP2, PSME1, PDE3A, PELI3, SH3BP1, UPRT, NSUN5, TERF1, SLC9B2, TPPP, MICOS10-NBL1, SOX10, SCAPER, PTGFRN, SCN1A

Column: peerj-13-20467-s006.xlsx-c5_go_v2023_2_Hs_symbols-Unnamed_933
Genes (145): ZNRF1, LILRB3, LRRK2, SPTLC1, PLXNB1, RDX, TRIM61, PER1, PDGFRB, SYNGR1, OXA1L, NOD1, NCKAP1L, SIRPA, SLC30A10, SMARCD3, TGFB2, PRAMEF14, TNIP1, SHOC2, ZDHHC24, STAC3, TGFB3, MAPK1, OR51E2, NDUFB10, TRIM72, PBK, MDM2, WNT3, SOX13, KIF27, SLC9A9, ZMYND11, XPO1, VSIG10, PLAA, RTN4, SLCO4C1, UBE2F, MYPN, TENT4A, PKN3, IFT54, PLCXD3, RIPK2, NCOA3, ST6GALNAC2, TCIRG1, RUVBL2, ZNF555, PDGFA, USP8, TIMM9, USP5, XKR8, MESP1, SOX11, SLIT2, TESK1, SLC30A9, TRIB3, PTGIS, PLAG1, TRPM7, SCN1B, TRA2B, SH3PXD2A, MTARC1, TARBP2, WDR44, RPL35A, MED1, NEXN, POU4F1, MACROH2A1, SCG2, TP53, ZWINT, SLC16A1, XIAP, SYAP1, TAF11L2, NTN1, RASGRF2, TICAM1, WNT11, SLC2A4, TXNDC2, PPP1CA, RAPGEF2, MIXL1, PPIF, PPBP, SLC27A1, OR5M8, PSME3, SHOX2, NOCT, PMF1, ZNF300, NDC80, PIK3R1, SEMA4D, XRCC4, RACK1, MS4A1, TKT, UVRAG, PSME2, RNF180, MATR3, OSTN, NAGLU, ZBTB46, RBM4, PRKCZ, PLEKHM1, TBCB, UQCC2, WASF2, OR2L5, RAD51, ZFX, PLAAT1, RCBTB2, TPX2, MAP1LC3A, TMEM9B, PAGE4, ZMYM4, SHISA3, NDFIP1, RAB11FIP1, TPT1, PPP2CA, USP50, SPECC1, MIB1, MOK, SLX4, PAX1, TOP1, INPP5J, PRKCD

Column: peerj-13-20467-s006.xlsx-c5_go_v2023_2_Hs_symbols-Unnamed_934
Genes (141): SHISA5, PDK1, RLN2, MACROH2A2, ZNF302, WNT2, TRAF3, NFASC, PRAMEF15, MAP2K3, OR5M9, RTP4, SLC17A1, TST, NDFIP2, NDFIP1, MED12, MDM4, TENT4B, ZNF556, NOS1AP, PPIF, SCRIB, PF4, OR51F1, UBE2G1, SOX15, TREM2, PPP2R1A, SHOX2, SMARCE1, MYDGF, SYNGR2, PRKD1, PSME3, TPBG, ZNF16, MSMP, SEMA4F, TGFBR1, ZDHHC3, NANOS1, TRAPPC9, CNOT12, UXT, RASGRP1, PCBP2, TMEM150A, SLC27A4, RXRA, TNF, NECTIN2, RAPGEF3, ST6GALNAC3, OR2L8, SLC2A8, PLD1, LILRB4, PLA2G1B, RAB11FIP3, PIP4K2B, ZNRF4, NDE1, TESK2, RPL36, SMAGP, SH3PXD2B, SPIC, TRIM62, VAMP2, VSIG10L2, PAK1, SIAH2, SLC9B1, PPP1CC, RAN, TBCC, NOD2, WASF3, MICAL1, P2RX7, PLAT, TRPV4, TIMP3, SCN2A, MAPK14, PAX2, SLC38A3, TIGAR, XKR9, RNF185, STEAP1, INPPL1, SLC30A2, PDGFB, TRIO, REPS1, SPTLC2, RELA, POU4F2, PTGS2, SLX1A, TOP1MT, SIRT2, LTA, XRCC4, RAF1, NTRK1, MTARC2, WNT4, USP7, PSME3IP1, NDUFB11, OTP, PLAAT2, TXNDC8, MIDN, MKRN2, PLAU, RCC1, POC1A, PPM1A, SYK, SMAD3, TASL, TAF11L3, TGFB3, MAVS, USE1, WDR6, XRCC5, RBPJ, MORC2, PLXNB2, SOX12, PLIN3, ZMYM6, ZFY, MYRF, IFT54, ZBTB7A

Column: peerj-13-20467-s006.xlsx-c5_go_v2023_2_Hs_symbols-Unnamed_935
Genes (140): TTBK1, WT1, RENBP, LILRB5, SCN2B, MLH1, TOP2A, LTB, NTRK2, PDK2, XRCC6, TTC36, SYNGR3, NDNF, ZP3, PLXNB3, USP8, NEDD9, INS, RGS7BP, ZGLP1, VBP1, PTK2, RARA, TESMIN, TRAF6, PLPP3, PLAAT3, SLC38A2, PAX3, OR5P2, TREM2, TXNRD3, PFDN5, PRKDC, TAB1, USF2, OR2M2, PLB1, RXRB, MOS, PSMG2, MSN, SCT, TGFBR2, TAF11L4, TBK1, RMND1, OTX2, VAMP8, TRIAP1, SOX4, RNF43, MIF, SPTLC3, PSME4, SLC2A1, SMO, NDRG2, STEAP2, PPP1CC, P3H1, SHH, XRCC5, RPL36A, NFATC4, WDR77, PPP3CA, SLC40A1, ZNF304, MTCH1, ZBTB7B, PPP1R9A, SLC30A3, MAPK15, MBL2, OR51F2, PLD2, TRIM63, MYLK, SLAMF1, TNRC6A, TGFBR1, TMEM38B, NCF2, SIGMAR1, NOG, YES1, PRAMEF17, SHTN1, ZDHHC4, POC1B, TIMP1, TENT5B, SIM2, S100A12, WASL, MAP2K4, MAD1L1, PLAUR, WNT2B, MEF2A, RAB11FIP5, ZNF268, RCN3, POU4F3, PCID2, MEAF6, NANOS2, RASGRP2, ST6GALNAC4, SLC17A2, RCC1L, RALB, MICALL2, PAK2, TPM1, SLX1B, SOX13, PITPNB, YAP1, TIPE3, UBE2G2, NDUFB2, PPP2R5A, KIF2A, TBCD, VSIG4, SEMA4G, NPNT, MYT1L, SMC2, ZNF557, TRPC5, TMC1, PDGFC, SPINT1, NDEL1, ZNF135, VAMP3

Column: peerj-13-20467-s006.xlsx-c5_go_v2023_2_Hs_symbols-Unnamed_936
Genes (144): USP9X, TYRO3, TWIST1, RASGRP3, TRNP1, PLPP4, XRN2, PAFAH1B1, NFE2L2, OR2M3, KIF2B, SLC9A1, POU5F1, ZNF558, PPP2R5B, TTBK2, VAMP7, ST6GALNAC5, S100A14, SLX4, ZNF304, ZNF311, RXRG, MOV10, SNAP23, TF, SYNGR4, PLAAT4, TGFBR3, SOX14, PSRC1, SIK2, VSIR, PAK3, SEMA5A, LTBR, MCOLN2, TPPP, NCF4, SIPA1, STEAP3, PPP3CB, PITPNM1, MST1, TRIM64, TRAK1, MEGF10, SIN3A, NRAP, RGS9, ZGPAT, YAP1, RBM10, SLC9B2, PDK3, WDPCP, NANOS3, YBX3, SLC30A4, NEK7, TRPM4, OR5P3, PSMF1, YWHAB, VCL, TBX21, PLCE1, NUMA1, MIDN, RARB, PPP1R9B, SLAMF6, SLC17A3, ZFYVE16, NEFL, SDC1, PTK2B, NDUFB3, WNT3A, VAMP2, INSIG1, ZP4, WNK2, NECTIN1, MAPK3, POC5, PCNP, NOL3, NAB1, SLC2A4, MINK1, SCN3A, TOP2B, TIMP2, MLIP, TMC2, MAP2K6, TGFBR2, VCP, UBE2H, RFFL, PRAMEF19, TBCE, SP3, SPTSSA, TNFRSF10B, TRAF7, TAB2, PFKL, RABGEF1, RCC2, OR51G1, TMEM86B, PLCB1, P3H1, NEB, SLC38A3, SPINT2, MAD2L1, MECOM, MYLK2, SIAH1, PPP1R10, LIPA, NDST1, PRKN, RNF5, TNRC6B, RDH10, PLXNC1, ZC3H12A, PDGFD, PAX4, RPL36AL, PLEKHA5, RALBP1, TEX101, ZDHHC6, TRIB1, SMC4, THBS1, RNF135, TAF11L6, MTCH2

Column: peerj-13-20467-s006.xlsx-c5_go_v2023_2_Hs_symbols-Unnamed_937
Genes (141): TGFBR3, PJA2, SDC4, MAD2L2, SMC5, MOV10L1, S100A7, VAMP3, SEMA5B, TIMP3, SMAD3, PPP2R5D, TRAK2, TGM2, TYR, PLSCR1, WDR1, TAF11L7, ZC3H8, PCOLCE, RAMP3, RNF6, MAPRE1, PLCG2, ZFYVE9, SIPA1L1, SNAP25, SLC17A4, TEC, PACSIN1, SLC10A7, VCP, RAC1, NCK1, RASGRP4, RNF207, WNT4, UTP25, ST6GALNAC6, SLC39A12, TCAP, ZNRF3, MEIOB, NRP1, STEAP4, SYNPR, SPACA3, ZC3H15, ZNF559, SLC30A5, PLCG1, ZDHHC7, MLLT1, MIEF1, NEBL, PLXND1, MAP2K7, RPL37, PLAAT5, LOXL3, RDX, TRAPPC12, SPTSSB, PTEN, PTK7, PRLR, LTF, PHACTR4, RASA1, PRMT5, NDUFB4, TTLL1, VAV1, NAB2, TRPC4, SOX15, PDK4, OR2M4, RCVRN, OR51G2, SPRY2, NELFB, PARG, TPPP2, TOP3A, NONO, VTCN1, SCN3B, UBB, PLP1, TEX11, TRPV1, YBX1, PPP3CC, YTHDC2, SLC9C1, TFR2, NFIB, ZNF385A, PPP2R1A, RYBP, NECTIN2, PAX5, YBX2, PLCD4, INSIG2, PRAMEF2, SMAD1, VDAC3, WNT10B, TIA1, NF1, NAPEPLD, TNFRSF11A, RHBG, SIN3B, MYLK3, UBE2I, SLC2A8, RFPL1, KIF2C, NUMB, TNRC6C, ZHX1, PPP1R12A, RBM24, MECP2, PODXL, ZNF317, PDGFRA, TADA3, TMSB4X, TRIM64B, TMEM100, SIN3A, TRIB2, NDST2, SLAMF8, POU5F1B, OR5T1, PAM16

Column: peerj-13-20467-s006.xlsx-c5_go_v2023_2_Hs_symbols-Unnamed_938
Genes (143): RAP1A, ZFP91, SMAD4, TRAPPC1, MAPRE2, TCHP, TAF7, RBM3, WDR19, PRMT1, YTHDF2, TYRP1, MYLK4, RPL37A, TIPE3, TAF11L8, PARD3, TRAPPC14, KIF3A, PAFAH1B1, SIPA1L1, LTK, SYP, PDGFRB, NELL1, ZRANB1, SDCCAG8, RASIP1, UBE2J1, NOP53, VIM, PTPA, NGEF, MKKS, SLC17A5, SRF, TESC, NBAS, PAX6, SPHK1, RASSF2, ROBO1, SLC30A6, MPPED2, ZHX2, ROGDI, SLC12A2, RAD21, OR5T2, MAEL, PRNP, TNFRSF19, RHCG, SNAP29, POU5F2, NDST3, NDUFB5, SLC16A11, NECTIN3, OR2M5, TMEM120A, PCSK1, NECTIN2, NSL1, PARK7, PDSS1, PMS2, POLB, MSTN, PKD2, TTLL11, PHB1, MIEF2, PRAMEF20, SIPA1L2, PLK1, NCOA6, TRPV4, PLD1, SRD5A1, PLCG2, TLCD3B, S100A10, REG3A, SINHCAF, SLC9C2, ZEB1, ST8SIA1, SLC4A10, NUMBL, VCPIP1, RECK, SMCR8, PLCZ1, ZNF319, VPS13A, SCN4A, NFAM1, INSR, TOP3B, ZDHHC8, TIMP4, PPP4R4, WNK1, NAGLU, TRPV1, WNT5A, SMC6, PPP3CA, YBX3, TFRC, MAP3K5, SLC30A10, MLLT10, STIM1, VCP, WNT11, TGFBR3L, TH, TRIM64C, SEMA6A, MEIS1, UBE2B, TRIB3, SOX17, MED1, LPCAT3, MTERF1, SMAD2, PPP3R1, TOB1, PTPN11, VAMP7, ZNF830, TEX12, PPFIA2, PLPPR4, S100A8, TPPP3, ZNF559-ZNF177, RGMA, YWHAE, PTK2

Column: peerj-13-20467-s006.xlsx-c5_go_v2023_2_Hs_symbols-Unnamed_939
Genes (143): STIM2, NGF, TSC1, SOX18, NUPR1, VGLL4, PPP6R1, PHB2, TYSND1, THBS3, PRNP, SLC15A2, PARP1, UBE2J1, RAP2A, PRPF8, TP53, PAX7, TRIM37, TMEM150C, PPFIA3, SLC30A7, SMAD3, POU6F1, PAK1, VEGFC, ZNF16, PLK2, ZFAT, TTLL12, NEDD1, YTHDF3, OR51I1, SMIM22, PCSK1N, MTERF2, PDSS2, PTPN11, PLD1, PARD6A, SLC4A11, TAF11L9, PPP3R2, TSC22D1, MEI1, PRAMEF22, PLD6, PLEKHN1, PPP3R1, OR2M7, VPS4B, NSUN2, SLMAP, SMPD1, ZNF32, TGFBRAP1, RBM4, MSH2, PDPK1, SRD5A3, MYO3A, TRIM2, PPT1, WNT6, MAF, ZPR1, SLC17A3, SIRT1, SMARCA2, TCP1, MIF, SPHK2, POLDIP2, TMED2, VNN1, WNT1, SLC17A6, S100A9, SNAPIN, RENBP, MLLT11, PKMYT1, SLC34A1, TPR, TAOK2, WDR47, SCN4B, MARK1, TOPBP1, MAP3K7, TGM2, YTHDC1, NCOR1, TIPARP, TESPA1, NFATC2, TEX14, SIPA1L3, NECTIN4, UBE2J2, TRIM65, ST8SIA2, TRAPPC10, ZDHHC9, ZNF560, YWHAZ, MT-ND2, RHO, ZHX3, MEIS3, NANOS1, WNT3, REG3G, OR5T3, SEMA6B, LPL, PNP, SKIL, NBDY, PLXNA4, LYN, NOS2, PTPN14, MEF2C, MKRN2, ROCK1, TPP1, PTK2B, IP6K1, KIF3B, SAE1, SYPL1, RMP64, ROMO1, RB1, TNFRSF1A, SEC24B, RGN, RAG2, NDST4, VAMP8, SSBP3, NDUFB6

Column: peerj-13-20467-s006.xlsx-c5_go_v2023_2_Hs_symbols-Unnamed_940
Genes (141): UBR4, SELENON, ZNF566, TGIF2, SLC17A7, NBR1, TOX, RFC1, ZNF320, SKOR2, LPO, PLPP1, VHL, SAGE1, SMOC2, SMAD4, SPI1, TSKU, PLEKHA1, OR5V1, STIMATE, PSEN1, NECAB3, PARK7, PTPN18, TFRC, MEI4, PQBP1, SREBF1, MEFV, VDR, PRAMEF25, NFE2L2, OAS2, IP6K2, LYPD3, RBCK1, PERP, TNF, PROM2, TAOK3, ST14, SYPL2, MEN1, TCP11L1, NEURL1, MAFA, PTPN1, YTHDC2, NEDD9, TP53I3, POLR3H, MSH3, OR2S2, MTERF3, PARP14, NOS3, NUDC, PAK2, WNT7A, POU6F2, ST8SIA3, TMIE, MYO3B, RELA, KIF3C, TRIM66, TH, THRA, SNCA, ZIC1, ZBTB16, RAP2B, PAX8, PLEC, TRAPPC13, SKP1, PCSK2, SIRT2, RHOA, RB1CC1, TEX15, PECR, TPR, SLC52A3, SLC38A9, PTPN6, SEMA6C, UBE2K, PLXNC1, RBM46, MLIP, ZNF622, YY1, SCN5A, WNT10B, PPP6C, MAP4K1, RGP1, SOX2, TNFSF10, WNT3A, TAF12, RPS27A, UBE3A, MARK2, WASHC5, TRABD2A, NAP1L1, TSG101, ZFP36, TRIM21, SMARCA4, NCR1, WEE1, SLC30A8, PPP6R2, ROCK2, RAI1, PLA2G2A, TTLL13, SAMD9, MTSS1, POU3F2, VPS26B, ZFYVE28, NGFR, SLC15A3, RPL38, OR51I2, SLN, NDUFB7, PRAF2, PLK3, PPP3CA, PHF14, MLLT3, SMPD3, SLC18A1, MINK1, TIRAP

Column: peerj-13-20467-s006.xlsx-c5_go_v2023_2_Hs_symbols-Unnamed_941
Genes (140): PRCD, RET, SIRT6, SEMA6D, PEDS1, ZBTB7A, MLLT3, POU4F1, RBM15, TMPRSS3, PROX1, TARBP2, SMAD5, PRF1, PLK4, TRABD2B, TEK, PPARA, TGFB1, ZNF568, NEFH, SMPD3, MEOX1, TLK2, WNT7B, TTBK2, WHRN, SMDT1, NEUROD1, ST3GAL1, IP6K3, WNT5A, RPL39, MAPK1, RCN3, TAF13, RPS3, ZFP36L1, THRB, NAP1L2, MUC4, SLC15A4, TRIM27, ST8SIA4, PLA2G4A, SCN7A, THBS1, SOX21, VSIG4, TRAPPC14, PTAFR, OR2T1, PPP3CB, PLK1, PCSK4, MEIKIN, NEDD4, OBSL1, MSH4, RORA, VEGFA, PTPN6, MARVELD3, MLLT6, PARL, YTHDF2, PPP6R3, VIL1, ZNF322, RAP1GAP, SPINK5, NOTCH1, TNIP1, ZGPAT, METTL3, UBE2L3, NEGR1, NUDCD2, NCBP1, WDPCP, SLC17A8, WNT3A, PLEKHG3, TP53, NCSTN, SLC11A2, ZIC2, NDUFB8, NHERF1, PHIP, TTLL2, SMARCA5, THADA, SEMA3C, TEX19, MTERF4, PPP1R12A, STK39, SLC22A3, MYOCD, TSPAN2, RBM47, MAFB, ST8SIA6, PREB, ZBP1, VIP, RHBDD1, PRAMEF27, SLC6A4, SLC39A14, SAMHD1, UBR2, SLC27A1, PTPRC, TSPO, PTPN23, PARP3, SYT1, PHACTR4, TRIM67, RGCC, KIF4A, TNFSF11, PAX9, PAK3, SNF8, PLXND1, SLC30A9, MAD2L1, UCP2, LRCH4, NFKB1, PLPP2, TPI1, SMURF1, OR5W2, TRAP1, RAP2C, RHOB

Column: peerj-13-20467-s006.xlsx-c5_go_v2023_2_Hs_symbols-Unnamed_942
Genes (138): TPK1, PPARD, PREPL, YY1, PARP11, SCN8A, WNT4, PTCH1, UMODL1, PRAMEF33, TMTC4, SPN, TTLL4, MAPK13, TRAPPC2, STOM, THY1, MLX, ZC3H12A, PLA2G4C, TEKT1, NDUFA1, SLC7A11, NEO1, OCSTAMP, SLC12A5, OR6A2, SLC39A8, SND1, PAK4, SAP130, PREX1, RELA, PTPN3, PBRM1, RBM20, TTC12, NAPA, MFGE8, MYOD1, RGL1, SLC3A2, RFX3, TIAM1, NDUFB9, NIBAN2, NEUROD2, SLC18A1, SLC26A9, SAXO4, SMAD9, ST3GAL2, RBM4B, WDR19, VPS11, MAFF, TGFBR1, SIRT7, SEMA3E, NOTCH2, SLC31A1, TRAF2, SNCA, OR51L1, RAPGEF2, SNTB2, SLURP1, PRR16, SEMA7A, PHLDA3, WAS, TRIM68, MTFMT, PHB1, PLEKHG5, UCP3, SOX3, VEGFC, UBE2L5, RPL11, TRIM3, MADD, TRHDE, NEDD4L, TTPA, ZNF572, OR2T10, PPP3CC, RHOC, WNT9A, ZIC3, LRFN5, PARP9, PMCH, WNT3, MFHAS1, SARM1, NCBP2, TTBK1, MSH5, RPL39L, MEIOB, SYT10, ZFP36L2, CNOT12, TARDBP, POU4F2, PRDM12, PRKACA, PLK4, ZMIZ1, PLPP3, STIL, NFKBIA, MMP12, ZNF324, PTPRB, SNAP25, RPS6KB1, ST8SIA5, TAF3, PEMT, VIP, MYD88, SMARCB1, PTTG1, TGFB2, TNFSF14, NEFL, PCSK5, NUF2, IPMK, KIF4B, MAZ, TLR9, TP53BP1, RHBDD2, WNT9B

Column: peerj-13-20467-s006.xlsx-c5_go_v2023_2_Hs_symbols-Unnamed_943
Genes (135): WNT3A, PTPRM, OR6B1, TNF, MICAL1, SEMG1, RGL2, SNX18, SLC31A2, ZDHHC15, NEDD9, RHBDD3, ODAPH, TMEM132A, UEVLD, NEFM, PAK6, SNX1, PLXNB2, NUFIP2, SAP18, TPST1, SIX1, PPARG, RPL23, PER2, NAV1, TIE1, SCARA3, PUM1, PRR5, MTFP1, RBM8A, PLN, TGFBR2, ZNF582, PTGDR, SMARCA1, SLX4, RELN, ZAR1, VPS11, IFT54, RARRES2, STRIT1, PCSK6, TEKT2, STK3, PPP1R35, PARPBP, PPARD, ZIC4, PCID2, UNC5C, PHLPP1, WNT5A, NOX1, TNRC6A, PLET1, PRAMEF4, SCN9A, IPPK, SYT11, SLC1A3, VPS13A, NEUROD4, WDR35, PLAAT3, RARA, ZMIZ2, MMP14, SOX30, SPTA1, PHB2, TIAM1, MGST2, KIF5A, NAB2, UBE2L6, ST3GAL3, PBX1, NEXMIF, TBK1, WT1, SON, OR51M1, SLC27A2, TRIM2, TP73, PRICKLE1, MEIOC, PRKAA1, TAF4, ZFPM1, LRP1, SPMAP2, TRIM7, SLC18A2, RRM1, WDFY1, MAFK, NDUFC1, NFKBID, ZC3H15, PPP3R1, RFX6, SMARCC1, MLXIP, SEMA4A, MYH9, TTBK2, SNCA, RBM24, TRIM39, TTLL5, ST8SIA6, MAEA, NDUFA10, MAPK14, TUNAR, OR2T11, RIGI, VGF, MSH6, PTTG2, SLC5A5, NIN, SLC7A5, TRAPPC2B, SLC46A2, PRKAG2, ZNF324B, TTC21B, TNIK, MBOAT7

Column: peerj-13-20467-s006.xlsx-c5_go_v2023_2_Hs_symbols-Unnamed_944
Genes (138): PBK, ZAR1L, OR51Q1, IREB2, SLC6A1, PNCK, UBE2M, PPP6C, NPC1, SLC32A1, PALLD, PM20D1, PUM2, MCAM, WDR47, NEXN, PMP22, TIPARP, TNIP2, SYT12, TNRC6B, ZIC5, SCNN1A, SUMO1, PRR5L, PRKAA1, TAF4B, OR6B2, TPRN, NDUFC2, STK4, PLG, SLC8A1, NAV2, MMP26, PPARGC1A, ZNF587B, TTC21B, NDUFA11, MICALL2, RARB, VPS28, MEIOSIN, ZMIZ1, SLC18A3, RGMA, SNTA1, SAP30, PBX2, NADK, SLC6A3, ZFAND6, TTLL6, VPS25, TIFAB, RGL3, ZNF451, PXDN, RPL3L, THBS1, UGDH, KIF5B, SMARCA2, TRAIP, PRKAA2, PTGER1, TEKT3, NEO1, SOX15, TRIM40, WNT7B, TBX1, RPL26, MAPK3, NEDD4, SCIMP, TRIM71, MAGED1, PRKCB, RHBDF1, IFT56, RBP4, NFKBIL1, TPST2, TIAL1, VIP, OR2T12, PHPT1, TWIST1, ZDHHC3, MYL12A, PEX13, TRAPPC2L, PLTP, ZNF331, RIMS1, SNX10, SEMG2, MAEL, MST1R, SRC, PLAUR, OLIG2, SOX4, STAB2, PPP1R42, SNX3, SMARCC2, SLC23A2, PPARG, PRAMEF5, UPF3A, TLCD1, PCSK7, NEUROG1, RC3H1, XBP1, MTFR1, NEK2, PCK2, RASGRP1, SIX3, LRP8, MLXIPL, TMEM168, XCL1, WFDC10A, SEMA4C, ST3GAL4, WNT5A, NISCH, TRAPPC12, SLC27A4, TRIM3, SMAP1, NUMA1, RRP12, REST

Column: peerj-13-20467-s006.xlsx-c5_go_v2023_2_Hs_symbols-Unnamed_945
Genes (137): TREX1, TMEM259, SMARCD1, MAJIN, NADK2, WFDC10B, PRR7, TEKT4, PIBF1, ST3GAL5, NFE2L2, LRRC14, SCNN1B, TP53, PRKAA2, TIPARP, WDR62, SMARCA4, NEUROG3, PIAS2, VPS35, NDUFA12, RGL4, TTC36, SYT13, PRKACA, MMP28, NKX2-1, PTGER2, PEX2, SNX30, TWIST2, PPARGC1A, MMP12, USP26, PCSK9, SMAP2, SPG11, SLC6A3, ZNF589, UGT1A1, RHOBTB3, RASIP1, MYO1C, PBRM1, VPS28, ZNF333, XDH, TRIM44, SOX2, WNT7A, TRAPPC3, XBP1, SRF, TMEM119, SIX4, ZDHHC5, PPP2CA, RALA, PPT1, OPRM1, RSAD2, PCLO, MTFR1L, SERPINB3, NEK6, SLC18B1, PALS1, SNX12, TAF6, RPL5, TRIOBP, NEIL1, MTHFD1, STMN3, PLCD4, PBX3, MAG, THBS4, ZNF16, RET, MCC, OR2T2, TNRC6C, TTLL7, RBPJ, KIF5C, SLC8A3, PUM1, ZIK1, RARG, SLC33A1, VPS11, NAV3, TCIM, NUP107, TREM2, PMCH, NFKBIZ, MEIS2, PPARG, MAPK7, OR6B3, SURF1, PPARGC1B, SLC27A5, SLC8B1, RC3H2, PNISR, SAP30L, SEMA5A, UBE2N, SOX5, ZBTB16, ZNF592, PYGB, TMEM100, TRIM72, RHCG, TRIM71, RPL4, RIMS2, STOML2, IRS1, NDUFS1, NF1, TPTE2, PLGRKT, ZFP36, SLC25A46, TLCD2, NPM1, MICA, PRKCE, PM20D2, OR51S1, PRAMEF6

Column: peerj-13-20467-s006.xlsx-c5_go_v2023_2_Hs_symbols-Unnamed_946
Genes (138): RGN, PRKAG1, OR10J5, UGT1A10, SIX5, NF1, PIAS4, SYT15, TOB1, SLC39A12, MAP3K7, RIMS3, TAF6L, TREM2, PRKAR2B, PLK2, VPS35, MAPK8, MYO9B, MAGEA3, ST3GAL6, YAP1, ZNF334, LRRC19, TTC36, PTGER4, TRPA1, NINJ1, PRRC1, SOX6, RECK, SLC9A1, TMEM39A, RFC2, TMEM203, RIC1, PRKCI, WNT7B, MMP9, OR6C1, RASSF5, PPP1R13L, VPS18, SOX9, NKX2-8, TREX2, ZNF160, RTCB, RPS27L, SNX13, MICB, PBX4, NDUFA13, NF2, TLCD3A, SARNP, PCM1, TWSG1, NUP133, PPP2CB, ST3GAL1, SMARCA5, STOX1, NPPC, SNX4, SEMA6A, NGF, RASSF2, ZIM2, PMFBP1, THEMIS, PPEF2, TLE1, SLC6A4, PICALM, PCYOX1, PLD1, SLC34A1, SPHK2, TCAF1, XCL1, ZFP36L1, PYGL, TEKTIP1, NEK7, MTHFD1L, TP73, MMS19, TCL1A, PMVK, USP42, ZNF596, ZCWPW1, ZFAND2A, TRIM71, RHEB, OR2T27, RCC1L, NDUFS2, TRIM11, SLC28A3, PAQR3, PUM2, TTC8, NEIL2, PPARGC1B, PCBP2, TRIP4, SMCR8, TRIM73, OR51T1, RPL41, KIF6, NBL1, PRAM1, TRAPPC4, SMARCD2, MTFR2, WDR73, TMEM108, SERPINE1, WFDC11, MCOLN2, TTLL9, PNKD, PEX5, VPS4A, SLC19A1, SCNN1D, SLIT1, RAMP1, MELK, IRS2, NAGK, UBE2NL, SDHAF4, STT3A, PRAMEF7

Column: peerj-13-20467-s006.xlsx-c5_go_v2023_2_Hs_symbols-Unnamed_947
Genes (137): OR6C2, RIDA, MYOC, TPBG, RHOA, SEC14L1, THEMIS2, RGP1, PRSS22, TMEM204, RAMP2, MMRN1, PPP2R1A, MCTP1, SERPINE2, PEX7, MAPK9, ZFP36L2, SNX14, NF2, SLC30A5, PIBF1, RB1, NDUFS3, SART1, NBN, XG, SYT17, SLC1A1, TSC1, UBASH3B, NPY5R, PRKCD, SLITRK6, STT3B, SLIT2, UBE2O, PREB, TMEM59, PTGFR, OSR1, MISP, TRIM28, ZNF335, STAP1, RTEL1, TMEM95, TTLL1, ZNF385A, TCAF2, PNOC, MORF4L1, PLD2, KIF7, PIDD1, MTHFR, PPIA, TAF7, NFASC, NDUFA2, MTG1, VRK1, PCNA, MEN1, SLC7A5, RAB11A, RPL5, TTC39C, TRPM1, RFC3, SERPINE1, NKX6-1, OR2T29, PLP1, SCNN1G, TLE2, OR51V1, RGS2, UGT1A3, ZDBF2, PRKCB, NKAP, SMARCB1, ZFAND2B, MID2, WEE1, NEU1, PPIB, NHS, SNX7, RIMS4, LRRK2, NUP160, SLC34A2, TPR, SOS1, PRKD1, SKI, YWHAH, SPINK1, VPS36, PYGM, RPS3, TRAPPC5, TFPT, YJEFN3, PCNT, PRAMEF8, SLC44A4, PNLDC1, ZNF599, TRMT10C, STOX2, PCYOX1L, TCL1B, TSPO, PBXIP1, NES, WFDC12, ZIM3, TTN, PARD3, REST, ST6GALNAC3, SMARCD3, MAGEA4, VPS35, FSTL1, ISYNA1, SPAG5, PRKAG2, SOX7, TRIM74, USP9Y, TLCD3B, PPRC1, WTIP
